Paper: PMC10637477
Source: Rummagene, which extracts columns of genes from supplementary tables. Genes are given as human symbols even where the study used another organism, and not in the table's order.

Column: medi-102-e35851.nxml--Upregulated_genes
Caption: modules with the most significant and highest correlation with AF (Fig. 3). Of these, 52**1**  The list of top 10 up-regulated and down-regulated differentially expressed genesGene symbolTNNI1CPLX3LGR6LINC00844AKAP3RASD1LRRN3CELC1orf105PPP1R1A
Genes (8): ATP1B4 CHGB COLQ COMP DHRS9 DIRAS3 IGFBP2 PHLDA1

Column: medi-102-e35851.nxml--Unnamed_3
Genes (9): AKAP3 C1orf105 CEL CPLX3 LGR6 LRRN3 PPP1R1A RASD1 TNNI1
